Paper: PMC7352656
Gene lists read by software from the paper's tables and supplementary files (Rummagene). Names were converted to human gene symbols, whatever the organism studied; row order is not kept.

Column: cancers-12-01587.nxml--Potential_Targets_for_Combination_Strategies
Caption: identified. Hence, we summarize these mechanisms and list the potential targets and drugs in **Table 2**  Drugs in use or in development for acquired resistance mechanismsHER2METHGFAXLBRAFMEKPI3KAKT mTORJAK
Genes (6): ERBB2, HGF, BRAF, MET, MAP2K7, AXL
